Gene lists read by software from the paper's tables and supplementary files (Rummagene). Names were converted to human gene symbols, whatever the organism studied; row order is not kept.

Genes (10): GALNT10 C1GALT1 GALNT11 GALNT7 C1GALT1C1 GALNT3 GALNT1 B4GALT7 C1GALT1C1L GALNT2
Column: mmc1.xlsx-Table_S10_gRNA_and_Plasmids-Table_S10_Guides_used_in_this_work_Related_to_Materials_and_Methods

Paper: PMC12269846
